Paper: PMC9231471
Source: Rummagene, which extracts columns of genes from supplementary tables. Genes are given as human symbols even where the study used another organism, and not in the table's order.

Column: pnas.2122482119.sapp.pdf-0-Unnamed_2
Genes (20): PSMB5, PSMB6, PSMA5, PSMA3, PSMC6, PSMB1, PSMB3, PSMC2, PSMA1, PSMB4, PSMB2, PSMA2, PSMC3, PSMA7, PSMB7, PSMC1, PSMC4, PSMA4, PSMC5, PSMA6

Column: pnas.2122482119.sapp.pdf-1-Rpn1
Genes (20): STUB1, HSPA1A, PSME4, PSMD1, PSMD13, CUL4A, PSMD11, HUWE1, USP13, PSMD12, PSMF1, PSMD6, UBE3C, ECPAS, PARK7, PSMD7, PSMD8, BAG6, UBR4, PSMD4

Column: pnas.2122482119.sapp.pdf-1-PSMD2
Genes (33): PSME3, PSMD9, RAD23B, PSME4, PSMD3, USP13, CUL4A, UBE3C, PSMD10, PSMF1, PSMD4, PARK7, HSPA1A, HSP90AA1, PSMD7, PSMD5, PSMD14, ADRM1, UBQLN4, PSMD8, PSMD1, STUB1, BAG6, HUWE1, PSMD13, PSME2, PSMD11, ECPAS, VCP, UBQLN2, PSMD12, PSMD6, UBR4

Column: pnas.2122482119.sapp.pdf-2-USP14_1
Genes (8): PRKACB, USP19, PPP1R12A, PRKAR2A, USP28, MAP2K1, MAP2K2, USP25
